Paper: PMC6826304
Gene lists read by software from the paper's tables and supplementary files (Rummagene). Names were converted to human gene symbols, whatever the organism studied; row order is not kept.

Column: or-42-06-2279.nxml--Gene
Caption: numbers of samples. MCM mRNA expression in LUAD and paracarcinoma tissues are summarized in **Table I**  Comparison of mRNA expression of MCMs in lung adenocarcinoma and normal lung tissues from the Oncomine databaseMCM2MCM3MCM4MCM5MCM6MCM7MCM8MCM10
Genes (8): MCM7 MCM10 MCM4 MCM3 MCM6 MCM8 MCM2 MCM5
